Paper: PMC11342202
Source: Rummagene, which extracts columns of genes from supplementary tables. Genes are given as human symbols even where the study used another organism, and not in the table's order.

Column: mmc1.docx-0-Target_gene
Genes (8): ITPR1 ITPR2 ITPR3 MT-ATP6 MT-CO2 MT-CO3 MT-ND3 MT-ND6

Column: mmc2.xlsx-VC_0_5vsCTL_deg_all-gene_id
Genes (302): ABO ABRAXAS1 ACHE ACSBG1 ADAM28 ADAP2 ADAT1 AGPAT1 ANXA8L1 APLP1 APOBEC3H ARF4 ARFGEF3 ARHGAP21 ARHGAP27 ARSA ATG101 ATG2B ATP5PO BMAL2 BUD23 C4orf54 CACNG7 CALR CAVIN2 CBX2 CCDC80 CCDC88A CCN2 CCN3 CD70 CD9 CDC37 CDCA7L CDH15 CDK2AP2 CFL2 CHPF CHST12 CLPSL1 COX8A CPA2 CPED1 CPNE3 CPXM2 CRAMP1 CRELD1 CRLF1 CSAG2 CTSD CTXN1 CUX2 CX3CL1 CYP2C9 DCST2 DHCR7 DICER1 DNAJB11 DNER DSG2 DTX3L EEF1A1 EGFL7 EIF3CL ELF4 ELFN1 ENGASE EPHA7 EXOSC6 FAM171A2 FAM229A FAM3C FAM43B FAP FAU FBXL5 FBXO4 FERMT1 FGFR1 FOXN3 FRG2 GAL3ST4 GAREM2 GAS6 GBX1 GDI1 GGA3 GNA14 GNG5 GPRC5D GREB1 GRN GTF3A H2AC11 H2BC5 H4C8 HEATR1 HECTD2 HLA-DQB1 HSF4 HSPA1A HSPA1B HSPA5 HUS1 IGFBP5 IGSF8 IL6ST IL7 INSYN2A IRF2BP1 ITM2C JAK3 JAKMIP2 KAT2A KIAA1549 KIF20B LAT2 LEF1 LFNG LIMA1 LMAN2 LNPEP LNX1 LOC102724560 LOC102724594 LRRC10B LRRC17 LTF LUM LYPD6B MAF MAGEA2B MAGED4 MAN1A2 MAP3K8 MDK ME1 MELTF MFGE8 MISP3 MLF2 MMP15 MMUT MPP7 MS4A15 MSANTD3 MTG2 MUC13 MXD4 MYOF MZT2B NAP1L1 NEK6 NFIL3 NGFR NME7 NNMT NOA1 NOTUM NPTX2 NRCAM NTRK2 NXF2 OAF OGFRL1 OLFM2 OXR1 P3H1 P4HA3 P4HB PAGE2B PALS1 PANX2 PARP14 PBXIP1 PCSK1N PCYOX1L PDE3B PDK1 PGM2 PHIP PHLDA1 PHLDB2 PI4K2A PIN4 PKIB PLCE1 PLD3 PLIN2 PLOD1 PLPPR2 PMEPA1 POLK PPP1R3C PRLR PRSS23 PSMD3 PTMS RAB32 RASD2 RAVER2 RBFOX1 RBM6 RBMS3 RCN3 REV3L RFX5 RGPD5 RHOB RIPPLY2 ROS1 RPL21 RPL34 RPL5 RPLP1 RPN1 RPN2 RPS20 RPS27A RPS28 RPS3A RPS7 RPSA RREB1 RTL9 SANBR SCARF2 SCD5 SCGB3A2 SDCBP2 SDHA SEMA3B SERPINE2 SGCD SHOC1 SIK1 SKI SLC14A1 SLC1A3 SLC22A17 SLC30A3 SLC39A7 SLC5A10 SLX9 SMN1 SNAI3 SNRNP70 SOSTDC1 SOX4 SOX9 SP100 SP110 SPARC SPRY1 SRSF5 STK11 STRN4 STT3A SUGP1 SURF4 SYVN1 TAF11 TAS2R31 TBC1D1 TELO2 TFDP2 TGFB1 THEM6 TIMP1 TIMP3 TINAGL1 TMEM176A TMEM236 TMEM38A TMEM41B TMEM59L TNFSF14 TSPAN13 TSPAN4 TTC14 TTI1 TTYH3 TUBA1A TUBB4A TXNIP UBR3 USP16 VAMP1 WDR72 XAGE1B YIPF3 ZBTB44 ZBTB7B ZC3H3 ZNF212 ZNF486 ZNF503 ZNF587B ZNF699 ZNF738 ZNF768 ZNHIT2

Column: mmc2.xlsx-VC_0_5vsCTL_deg_all-gene_name
Genes (304): ABO ABRAXAS1 ACHE ACSBG1 ADAM28 ADAP2 ADAT1 AGPAT1 ANXA8L1 APLP1 APOBEC3H ARF4 ARFGEF3 ARHGAP21 ARHGAP27 ARSA ATG101 ATG2B ATP5PO BMAL2 BUD23 C4orf54 CACNG7 CALR CAVIN2 CBX2 CCDC80 CCDC88A CCN2 CD70 CD9 CDC37 CDCA7L CDH15 CDK2AP2 CFL2 CHPF CHST12 CLPSL1 COX8A CPA2 CPED1 CPNE3 CPXM2 CRAMP1 CRELD1 CRLF1 CSAG2 CTSD CTXN1 CUX2 CX3CL1 CYP2C9 DCST2 DHCR7 DICER1 DNAJB11 DNER DSG2 DTX3L EEF1A1 EGFL7 EIF3CL ELF4 ELFN1 ENGASE EPHA7 EXOSC6 FAM171A2 FAM229A FAM3C FAM43B FAP FAU FBXL5 FBXO4 FERMT1 FGFR1 FOXN3 FRG2 GAL3ST4 GAREM2 GAS6 GBX1 GDI1 GGA3 GNA14 GNG5 GPRC5D GREB1 GRN GTF3A H2AC11 H2BC5 H4C8 HEATR1 HECTD2 HLA-DQB1 HSF4 HSPA1A HSPA1B HSPA5 HUS1 IGFBP5 IGSF8 IL6ST IL7 INSYN2A IRF2BP1 ITM2C JAK3 JAKMIP2 KAT2A KIAA1549 KIF20B LAT2 LEF1 LFNG LIMA1 LMAN2 LNPEP LNX1 LOC102724594 LRRC10B LRRC17 LTF LUM LYPD6B MAF MAGEA2B MAGED4 MAN1A2 MAP3K8 MDK ME1 MELTF MFGE8 MISP3 MLF2 MMP15 MMUT MPP7 MS4A15 MSANTD3 MT-ND6 MTG2 MUC13 MXD4 MYOF MZT2B NAP1L1 NEK6 NFIL3 NGFR NKAIN3 NME7 NNMT NOA1 NOMO2 NOTUM NPTX2 NRCAM NTRK2 NXF2 OAF OGFRL1 OLFM2 OXR1 P3H1 P4HA3 P4HB PAGE2B PALS1 PANX2 PARP14 PBXIP1 PCSK1N PCYOX1L PDE3B PDK1 PGM2 PHIP PHLDA1 PHLDB2 PI4K2A PIN4 PKIB PLCE1 PLD3 PLIN2 PLOD1 PLPPR2 PMEPA1 POLK PPP1R3C PRLR PRSS23 PSMD3 PTMS RAB32 RASD2 RAVER2 RBFOX1 RBM6 RBMS3 RCN3 REV3L RFX5 RGPD5 RHOB RIPPLY2 ROS1 RPL21 RPL34 RPL5 RPLP1 RPN1 RPN2 RPS20 RPS27A RPS28 RPS3A RPS7 RPSA RPSA2 RREB1 RTL9 SANBR SCARF2 SCD5 SCGB3A2 SDCBP2 SDHA SEMA3B SERPINE2 SGCD SHOC1 SIK1 SKI SLC14A1 SLC1A3 SLC22A17 SLC30A3 SLC39A7 SLC5A10 SLX9 SMN1 SNAI3 SNRNP70 SOSTDC1 SOX4 SOX9 SP100 SP110 SPARC SPRY1 SRSF5 STK11 STRN4 STT3A SUGP1 SURF4 SYVN1 TAF11 TAS2R31 TBC1D1 TELO2 TFDP2 TGFB1 THEM6 TIMP1 TIMP3 TINAGL1 TMEM176A TMEM236 TMEM38A TMEM41B TMEM59L TNFSF14 TSPAN13 TSPAN4 TTC14 TTI1 TTYH3 TUBA1A TUBB4A TXNIP UBR3 USP16 VAMP1 WDR72 XAGE1B YIPF3 ZBTB44 ZBTB7B ZC3H3 ZNF212 ZNF486 ZNF503 ZNF587B ZNF699 ZNF738 ZNF768 ZNHIT2

Column: mmc2.xlsx-VC_0_5vsCTL_deg_down-gene_id
Genes (168): ACHE ADAM28 AGPAT1 APLP1 APOBEC3H ARF4 ARHGAP27 ARSA ATG101 BUD23 CACNG7 CALR CBX2 CCN2 CCN3 CD70 CD9 CDC37 CDH15 CDK2AP2 CHPF CHST12 CPXM2 CRAMP1 CRELD1 CRLF1 CTSD CTXN1 CX3CL1 DCST2 DHCR7 DNAJB11 DNER EGFL7 ELFN1 ENGASE EPHA7 EXOSC6 FAM171A2 FAM229A FAM3C FAM43B FGFR1 FRG2 GAL3ST4 GAREM2 GAS6 GBX1 GDI1 GGA3 GPRC5D GRN HLA-DQB1 HSF4 HSPA1A HSPA1B HSPA5 IGFBP5 IGSF8 IRF2BP1 ITM2C JAK3 KAT2A LAT2 LEF1 LFNG LMAN2 LRRC10B LRRC17 LUM LYPD6B MDK MELTF MFGE8 MISP3 MLF2 MMP15 MS4A15 MTG2 MUC13 MXD4 NGFR NOTUM NPTX2 OAF OLFM2 P3H1 P4HA3 P4HB PANX2 PBXIP1 PCSK1N PCYOX1L PHLDA1 PI4K2A PIN4 PKIB PLD3 PLOD1 PLPPR2 PMEPA1 PSMD3 PTMS RBM6 RCN3 RFX5 RGPD5 RPN1 RPN2 RPS28 SCARF2 SCD5 SCGB3A2 SDCBP2 SDHA SEMA3B SERPINE2 SIK1 SKI SLC14A1 SLC1A3 SLC22A17 SLC30A3 SLC39A7 SLC5A10 SNAI3 SNRNP70 SOSTDC1 SOX4 SOX9 SPARC SPRY1 SRSF5 STK11 STRN4 STT3A SUGP1 SURF4 SYVN1 TAS2R31 TELO2 TFDP2 TGFB1 THEM6 TIMP1 TIMP3 TINAGL1 TMEM38A TMEM41B TMEM59L TNFSF14 TSPAN13 TSPAN4 TTC14 TTYH3 TUBA1A TUBB4A TXNIP VAMP1 XAGE1B YIPF3 ZBTB7B ZNF212 ZNF503 ZNF587B ZNF738 ZNF768 ZNHIT2

Column: mmc2.xlsx-VC_0_5vsCTL_deg_down-gene_name
Genes (169): ACHE ADAM28 AGPAT1 APLP1 APOBEC3H ARF4 ARHGAP27 ARSA ATG101 BUD23 CACNG7 CALR CBX2 CCN2 CD70 CD9 CDC37 CDH15 CDK2AP2 CHPF CHST12 CPXM2 CRAMP1 CRELD1 CRLF1 CTSD CTXN1 CX3CL1 DCST2 DHCR7 DNAJB11 DNER EGFL7 ELFN1 ENGASE EPHA7 EXOSC6 FAM171A2 FAM229A FAM3C FAM43B FGFR1 FRG2 GAL3ST4 GAREM2 GAS6 GBX1 GDI1 GGA3 GPRC5D GRN HLA-DQB1 HSF4 HSPA1A HSPA1B HSPA5 IGFBP5 IGSF8 IRF2BP1 ITM2C JAK3 KAT2A LAT2 LEF1 LFNG LMAN2 LRRC10B LRRC17 LUM LYPD6B MDK MELTF MFGE8 MISP3 MLF2 MMP15 MS4A15 MTG2 MUC13 MXD4 NGFR NKAIN3 NOMO2 NOTUM NPTX2 OAF OLFM2 P3H1 P4HA3 P4HB PANX2 PBXIP1 PCSK1N PCYOX1L PHLDA1 PI4K2A PIN4 PKIB PLD3 PLOD1 PLPPR2 PMEPA1 PSMD3 PTMS RBM6 RCN3 RFX5 RGPD5 RPN1 RPN2 RPS28 SCARF2 SCD5 SCGB3A2 SDCBP2 SDHA SEMA3B SERPINE2 SIK1 SKI SLC14A1 SLC1A3 SLC22A17 SLC30A3 SLC39A7 SLC5A10 SNAI3 SNRNP70 SOSTDC1 SOX4 SOX9 SPARC SPRY1 SRSF5 STK11 STRN4 STT3A SUGP1 SURF4 SYVN1 TAS2R31 TELO2 TFDP2 TGFB1 THEM6 TIMP1 TIMP3 TINAGL1 TMEM38A TMEM41B TMEM59L TNFSF14 TSPAN13 TSPAN4 TTC14 TTYH3 TUBA1A TUBB4A TXNIP VAMP1 XAGE1B YIPF3 ZBTB7B ZNF212 ZNF503 ZNF587B ZNF738 ZNF768 ZNHIT2

Column: mmc2.xlsx-VC_0_5vsCTL_deg_up-gene_id
Genes (134): ABO ABRAXAS1 ACSBG1 ADAP2 ADAT1 ANXA8L1 ARFGEF3 ARHGAP21 ATG2B ATP5PO BMAL2 C4orf54 CAVIN2 CCDC80 CCDC88A CDCA7L CFL2 CLPSL1 COX8A CPA2 CPED1 CPNE3 CSAG2 CUX2 CYP2C9 DICER1 DSG2 DTX3L EEF1A1 EIF3CL ELF4 FAP FAU FBXL5 FBXO4 FERMT1 FOXN3 GNA14 GNG5 GREB1 GTF3A H2AC11 H2BC5 H4C8 HEATR1 HECTD2 HUS1 IL6ST IL7 INSYN2A JAKMIP2 KIAA1549 KIF20B LIMA1 LNPEP LNX1 LOC102724560 LOC102724594 LTF MAF MAGEA2B MAGED4 MAN1A2 MAP3K8 ME1 MMUT MPP7 MSANTD3 MYOF MZT2B NAP1L1 NEK6 NFIL3 NME7 NNMT NOA1 NRCAM NTRK2 NXF2 OGFRL1 OXR1 PAGE2B PALS1 PARP14 PDE3B PDK1 PGM2 PHIP PHLDB2 PLCE1 PLIN2 POLK PPP1R3C PRLR PRSS23 RAB32 RASD2 RAVER2 RBFOX1 RBMS3 REV3L RHOB RIPPLY2 ROS1 RPL21 RPL34 RPL5 RPLP1 RPS20 RPS27A RPS3A RPS7 RPSA RREB1 RTL9 SANBR SGCD SHOC1 SLX9 SMN1 SP100 SP110 TAF11 TBC1D1 TMEM176A TMEM236 TTI1 UBR3 USP16 WDR72 ZBTB44 ZC3H3 ZNF486 ZNF699

Column: mmc2.xlsx-VC_0_5vsCTL_deg_up-gene_name
Genes (135): ABO ABRAXAS1 ACSBG1 ADAP2 ADAT1 ANXA8L1 ARFGEF3 ARHGAP21 ATG2B ATP5PO BMAL2 C4orf54 CAVIN2 CCDC80 CCDC88A CDCA7L CFL2 CLPSL1 COX8A CPA2 CPED1 CPNE3 CSAG2 CUX2 CYP2C9 DICER1 DSG2 DTX3L EEF1A1 EIF3CL ELF4 FAP FAU FBXL5 FBXO4 FERMT1 FOXN3 GNA14 GNG5 GREB1 GTF3A H2AC11 H2BC5 H4C8 HEATR1 HECTD2 HUS1 IL6ST IL7 INSYN2A JAKMIP2 KIAA1549 KIF20B LIMA1 LNPEP LNX1 LOC102724594 LTF MAF MAGEA2B MAGED4 MAN1A2 MAP3K8 ME1 MMUT MPP7 MSANTD3 MT-ND6 MYOF MZT2B NAP1L1 NEK6 NFIL3 NME7 NNMT NOA1 NRCAM NTRK2 NXF2 OGFRL1 OXR1 PAGE2B PALS1 PARP14 PDE3B PDK1 PGM2 PHIP PHLDB2 PLCE1 PLIN2 POLK PPP1R3C PRLR PRSS23 RAB32 RASD2 RAVER2 RBFOX1 RBMS3 REV3L RHOB RIPPLY2 ROS1 RPL21 RPL34 RPL5 RPLP1 RPS20 RPS27A RPS3A RPS7 RPSA RPSA2 RREB1 RTL9 SANBR SGCD SHOC1 SLX9 SMN1 SP100 SP110 TAF11 TBC1D1 TMEM176A TMEM236 TTI1 UBR3 USP16 WDR72 ZBTB44 ZC3H3 ZNF486 ZNF699

Column: mmc2.xlsx-VC_5vsCTL_deg_all-gene_id
Genes (357): ABHD11 ACHE ACSBG1 ADAMTS17 AGPAT1 AGR2 AKT1S1 ALYREF ANKRD36 ANKRD36C ANTKMT AP2S1 APOL2 ARAP2 ARF1 ARF4 ARFGEF3 ARHGAP21 ARHGAP22 ARRDC4 ASF1B ASMTL ATAD3A ATP2B4 ATP5F1D ATP5F1E ATP5MC3 ATP6V0B ATP8B1 AURKB B9D1 BAMBI BCAP31 BCL2L12 BEND7 BLTP1 C12orf57 CALR CAMK2N2 CBX2 CCDC136 CCDC88A CCER2 CCL28 CCN3 CD4 CDC20 CDC37 CDK2AP2 CDKN2D CEACAM6 CENPM CEP170 CFDP1 CGB2 CHCHD2 CHLSN CHM CHMP4B CHST14 CIAO2B CILK1 CIMIP6 CKB CLDN20 CMTM7 COL4A3 COL4A4 COLEC12 COX5B COX6B1 CREBRF CRLF1 CSAG2 CSAG3 CST3 CTU2 CX3CL1 CXCL5 CYTL1 DACT3 DCN DCXR DENND3 DEPTOR DNAJB11 DNASE2 DOCK7 DOK2 EDF1 EIF5A EIF6 ELK4 ELOF1 EPHA7 ERH ERP29 ETS1 EXOC3L2 FAM169A FEN1 FHIP1A GAMT GBE1 GINS2 GK5 GLIS3 GRIN2B GRM4 GTF2E2 GUCY1A2 H1-0 HAAO HEATR5B HERC3 HERC4 HEXIM1 HIRIP3 HLA-DQB1 HMG20B HMGCS2 HPS4 HSPA1A HSPA1B HSPA5 HSPE1 HYAL2 ID3 IER2 IGFLR1 IL17REL INO80D IQGAP1 IRF2BP1 IRF4 ITM2C ITPR1 JAKMIP2 KCNU1 KIAA1217 KIF16B KLF7 KRT17 LAMTOR1 LAMTOR2 LDOC1 LEF1 LFNG LIMCH1 LIMD2 LMAN2 LOC102724560 LOC128966744 LOX LRRC59 LSM7 LY6H LYST MAF MAGEB2 MAGED2 MAGED4 MAP3K8 MARCKSL1 MBD3L2B MDGA2 MDK ME1 METRN MLF2 MPLKIP MRPL28 MRTFB MSANTD3 MSX2 MTMR8 MTUS1 MUC13 MYDGF MYO9A MYOF N4BP2L1 NCBP2AS2 NDUFA1 NDUFA2 NDUFAF3 NDUFB11 NDUFB7 NFAT5 NFATC2 NGFR NGLY1 NHSL2 NICOL1 NME4 NOTUM NPTX2 NT5DC2 NUBP2 NUP210L NXF2 OGA OLFM1 OR51M1 OSMR P2RX5 P3H4 P4HB PARP14 PDE5A PDE6B PDK1 PFDN2 PGAM5 PHLDA1 PI4K2A PIN4 PKD1L2 PKMYT1 PLCE1 PLCH1 PLD3 PLEKHM3 PLPPR2 PM20D2 POFUT4 POLK POLR2L POMK POP5 POTEE POTEF POTEH POU5F2 PPIB PPP1R3B PPP1R3C PRMT1 PSMD4 PTMS PTTG1 PYCR1 RABAC1 RCN3 RETREG1 REV3L REX1BD RFX5 RGPD5 RHBDD2 RIPPLY2 RNF213 RNF26 RORA ROS1 RPL13 RPL18A RPL27 RPL35A RPL37 RPL37A RPL39 RPL41 RPN1 RPS21 RPS28 SANBR SCD5 SCNN1A SDC1 SDF2L1 SEC24B SEC61G SELENOM SEM1 SERPINE2 SGK1 SH3GL1 SHISAL1 SHOC1 SIK1 SIVA1 SLC14A1 SLC25A39 SLC2A3 SLC39A7 SLC50A1 SLC5A10 SLITRK5 SMC1B SMIM23 SMN1 SNRNP25 SNU13 SOS1 SOSTDC1 SP100 SP110 SRSF9 SSH1 SSNA1 SSR4 SSU72L2 STEAP3 STIP1 TECR TENM1 TESMIN THAP7 THEM6 TIMP1 TINAGL1 TMED9 TMEM106A TMEM11 TMEM141 TMEM160 TMEM176A TMEM258 TMEM38A TMEM59L TNFRSF11B TNFRSF18 TNFSF9 TOMM40 TP53RK TRIO TSPAN13 TUBA3C TUBA3E TUBB4B TXNIP UBASH3A UBB UBE2C UBE2S UBL4B UBL5 UQCR10 USP34 WDR72 XAGE1B YDJC YIF1A YIPF3 ZBTB20 ZC3HAV1L ZDHHC12 ZEB1 ZNF114 ZNF408 ZNF460 ZNF662 ZNF892 ZNHIT2 ZSCAN31 ZYG11B

Column: mmc2.xlsx-VC_5vsCTL_deg_all-gene_name
Genes (363): ABHD11 ACHE ACSBG1 ADAMTS17 AGPAT1 AGR2 AKT1S1 ALYREF ANKRD36 ANKRD36C ANTKMT AP2S1 APOL2 ARAP2 ARF1 ARF4 ARFGEF3 ARHGAP21 ARHGAP22 ARRDC4 ASF1B ASMTL ATAD3A ATP2B4 ATP5F1D ATP5F1E ATP5MC3 ATP6V0B ATP8B1 AURKB B9D1 BAMBI BCAP31 BCL2L12 BEND7 BLTP1 C12orf57 CALR CAMK2N2 CBX2 CCDC136 CCDC88A CCER2 CCL28 CD4 CDC20 CDC37 CDK2AP2 CDKN2D CEACAM6 CENPM CEP170 CFDP1 CGB2 CHCHD2 CHLSN CHM CHMP4B CHST14 CIAO2B CILK1 CIMIP6 CKB CLDN20 CMTM7 COL4A3 COL4A4 COLEC12 COX5B COX6B1 CREBRF CRLF1 CSAG2 CSAG3 CST3 CTU2 CX3CL1 CXCL5 CYTL1 DACT3 DCN DCXR DENND3 DEPTOR DNAJB11 DNASE2 DOCK7 DOK2 EDF1 EIF5A EIF6 ELK4 ELOF1 EPHA7 ERH ERP29 ETS1 EXOC3L2 F8A2 FAM169A FEN1 FHIP1A GAMT GBE1 GINS2 GK5 GLIS3 GRIN2B GRM4 GTF2E2 GUCY1A2 H1-0 HAAO HEATR5B HERC3 HERC4 HEXIM1 HIRIP3 HLA-DQB1 HMG20B HMGCS2 HPS4 HSPA1A HSPA1B HSPA5 HSPE1 HYAL2 ID3 IER2 IGFLR1 IL17REL INO80D IQGAP1 IRF2BP1 IRF4 ITM2C ITPR1 JAKMIP2 KCNU1 KIAA1217 KIF16B KLF7 KRT17 LAMTOR1 LAMTOR2 LDOC1 LEF1 LFNG LIMCH1 LIMD2 LMAN2 LOX LRRC59 LSM7 LY6H LYST MAF MAGEB2 MAGED2 MAGED4 MAP3K8 MARCKSL1 MBD3L2B MDGA2 MDK ME1 METRN MLF2 MPLKIP MRPL28 MRTFB MSANTD3 MSANTD3-TMEFF1 MSX2 MT-ATP6 MT-ATP8 MT-CO1 MT-CO2 MT-CO3 MT-ND3 MT-ND6 MTMR8 MTUS1 MUC13 MYDGF MYO9A MYOF N4BP2L1 NBL1 NCBP2AS2 NDUFA1 NDUFA2 NDUFAF3 NDUFB11 NDUFB7 NFAT5 NFATC2 NGFR NGLY1 NHSL2 NICOL1 NME4 NOTUM NPTX2 NT5DC2 NUBP2 NUP210L NXF2 OGA OLFM1 OR51M1 OSMR P2RX5 P3H4 P4HB PARP14 PDE5A PDE6B PDK1 PFDN2 PGAM5 PHLDA1 PI4K2A PIN4 PKD1L2 PKMYT1 PLCE1 PLCH1 PLD3 PLEKHM3 PLPPR2 PM20D2 POFUT4 POLK POLR2L POMK POP5 POTEE POTEF POTEH POU5F2 PPIB PPP1R3B PPP1R3C PRMT1 PSMD4 PTMS PTTG1 PYCR1 RABAC1 RCN3 RETREG1 REV3L REX1BD RFX5 RGPD5 RHBDD2 RIPPLY2 RNF213 RNF26 RORA ROS1 RPL13 RPL18A RPL27 RPL35A RPL37 RPL37A RPL39 RPL41 RPN1 RPS21 RPS28 SANBR SCD5 SCNN1A SDC1 SDF2L1 SEC24B SEC61G SELENOM SEM1 SERPINE2 SGK1 SH3GL1 SHISAL1 SHOC1 SIK1 SIVA1 SLC14A1 SLC25A39 SLC2A3 SLC39A7 SLC50A1 SLC5A10 SLITRK5 SMC1B SMIM23 SMN1 SNRNP25 SNU13 SOS1 SOSTDC1 SP100 SP110 SRSF9 SSH1 SSNA1 SSR4 SSU72L2 STEAP3 STIP1 TECR TENM1 TESMIN THAP7 THEM6 TIMP1 TINAGL1 TMED9 TMEM106A TMEM11 TMEM141 TMEM160 TMEM176A TMEM258 TMEM38A TMEM59L TNFRSF11B TNFRSF18 TNFSF9 TOMM40 TP53RK TRIO TSPAN13 TUBA3C TUBA3E TUBB4B TXNIP UBASH3A UBB UBE2C UBE2S UBL4B UBL5 UQCR10 USP34 WDR72 XAGE1B YDJC YIF1A YIPF3 ZBTB20 ZC3HAV1L ZDHHC12 ZEB1 ZNF114 ZNF408 ZNF460 ZNF662 ZNHIT2 ZSCAN31 ZYG11B

Column: mmc2.xlsx-VC_5vsCTL_deg_down-gene_id
Genes (220): ABHD11 ACHE AGPAT1 AGR2 AKT1S1 ALYREF ANTKMT AP2S1 ARF1 ARF4 ARRDC4 ASF1B ASMTL ATAD3A ATP5F1D ATP5F1E ATP5MC3 ATP6V0B AURKB B9D1 BAMBI BCAP31 BCL2L12 C12orf57 CALR CAMK2N2 CBX2 CCER2 CCN3 CDC20 CDC37 CDK2AP2 CDKN2D CEACAM6 CENPM CFDP1 CHCHD2 CHLSN CHMP4B CHST14 CIAO2B CIMIP6 CKB CMTM7 COLEC12 COX5B COX6B1 CRLF1 CSAG3 CST3 CTU2 CX3CL1 CYTL1 DACT3 DCXR DEPTOR DNAJB11 DNASE2 EDF1 EIF5A EIF6 ELOF1 EPHA7 ERH ERP29 FEN1 GAMT GINS2 GRIN2B GTF2E2 H1-0 HEXIM1 HIRIP3 HLA-DQB1 HMG20B HMGCS2 HSPA1A HSPA1B HSPA5 HSPE1 HYAL2 ID3 IER2 IRF2BP1 ITM2C KCNU1 LAMTOR1 LAMTOR2 LDOC1 LEF1 LFNG LIMD2 LMAN2 LRRC59 LSM7 LY6H MAGEB2 MAGED2 MARCKSL1 MDK METRN MLF2 MPLKIP MRPL28 MSX2 MUC13 MYDGF N4BP2L1 NCBP2AS2 NDUFA1 NDUFA2 NDUFAF3 NDUFB11 NDUFB7 NGFR NICOL1 NME4 NOTUM NPTX2 NT5DC2 NUBP2 OLFM1 P2RX5 P3H4 P4HB PFDN2 PGAM5 PHLDA1 PI4K2A PIN4 PKMYT1 PLD3 PLPPR2 POLR2L POP5 PPIB PRMT1 PSMD4 PTMS PTTG1 PYCR1 RABAC1 RCN3 REX1BD RFX5 RGPD5 RHBDD2 RNF26 RPL13 RPL18A RPL27 RPL35A RPL37 RPL37A RPL39 RPL41 RPN1 RPS21 RPS28 SCD5 SCNN1A SDC1 SDF2L1 SEC61G SELENOM SEM1 SERPINE2 SGK1 SH3GL1 SIK1 SIVA1 SLC14A1 SLC25A39 SLC39A7 SLC50A1 SLC5A10 SMIM23 SNRNP25 SNU13 SOSTDC1 SRSF9 SSNA1 SSR4 STIP1 TECR TESMIN THAP7 THEM6 TIMP1 TINAGL1 TMED9 TMEM11 TMEM141 TMEM160 TMEM258 TMEM38A TMEM59L TNFRSF11B TNFRSF18 TNFSF9 TOMM40 TP53RK TSPAN13 TUBA3C TUBA3E TUBB4B TXNIP UBB UBE2C UBE2S UBL4B UBL5 UQCR10 XAGE1B YDJC YIF1A YIPF3 ZDHHC12 ZNF408 ZNHIT2

Column: mmc2.xlsx-VC_5vsCTL_deg_down-gene_name
Genes (228): ABHD11 ACHE AGPAT1 AGR2 AKT1S1 ALYREF ANTKMT AP2S1 ARF1 ARF4 ARRDC4 ASF1B ASMTL ATAD3A ATP5F1D ATP5F1E ATP5MC3 ATP6V0B AURKB B9D1 BAMBI BCAP31 BCL2L12 C12orf57 CALR CAMK2N2 CBX2 CCER2 CDC20 CDC37 CDK2AP2 CDKN2D CEACAM6 CENPM CFDP1 CHCHD2 CHLSN CHMP4B CHST14 CIAO2B CIMIP6 CKB CMTM7 COLEC12 COX5B COX6B1 CRLF1 CSAG3 CST3 CTU2 CX3CL1 CYTL1 DACT3 DCXR DEPTOR DNAJB11 DNASE2 EDF1 EIF5A EIF6 ELOF1 EPHA7 ERH ERP29 F8A2 FEN1 GAMT GINS2 GRIN2B GTF2E2 H1-0 HEXIM1 HIRIP3 HLA-DQB1 HMG20B HMGCS2 HSPA1A HSPA1B HSPA5 HSPE1 HYAL2 ID3 IER2 IRF2BP1 ITM2C KCNU1 LAMTOR1 LAMTOR2 LDOC1 LEF1 LFNG LIMD2 LMAN2 LRRC59 LSM7 LY6H MAGEB2 MAGED2 MARCKSL1 MDK METRN MLF2 MPLKIP MRPL28 MSX2 MT-ATP6 MT-ATP8 MT-CO1 MT-CO2 MT-CO3 MT-ND3 MT-ND6 MUC13 MYDGF N4BP2L1 NBL1 NCBP2AS2 NDUFA1 NDUFA2 NDUFAF3 NDUFB11 NDUFB7 NGFR NICOL1 NME4 NOTUM NPTX2 NT5DC2 NUBP2 OLFM1 P2RX5 P3H4 P4HB PFDN2 PGAM5 PHLDA1 PI4K2A PIN4 PKMYT1 PLD3 PLPPR2 POLR2L POP5 PPIB PRMT1 PSMD4 PTMS PTTG1 PYCR1 RABAC1 RCN3 REX1BD RFX5 RGPD5 RHBDD2 RNF26 RPL13 RPL18A RPL27 RPL35A RPL37 RPL37A RPL39 RPL41 RPN1 RPS21 RPS28 SCD5 SCNN1A SDC1 SDF2L1 SEC61G SELENOM SEM1 SERPINE2 SGK1 SH3GL1 SIK1 SIVA1 SLC14A1 SLC25A39 SLC39A7 SLC50A1 SLC5A10 SMIM23 SNRNP25 SNU13 SOSTDC1 SRSF9 SSNA1 SSR4 STIP1 TECR TESMIN THAP7 THEM6 TIMP1 TINAGL1 TMED9 TMEM11 TMEM141 TMEM160 TMEM258 TMEM38A TMEM59L TNFRSF11B TNFRSF18 TNFSF9 TOMM40 TP53RK TSPAN13 TUBA3C TUBA3E TUBB4B TXNIP UBB UBE2C UBE2S UBL4B UBL5 UQCR10 XAGE1B YDJC YIF1A YIPF3 ZDHHC12 ZNF408 ZNHIT2

Column: mmc2.xlsx-VC_5vsCTL_deg_up-gene_id
Genes (137): ACSBG1 ADAMTS17 ANKRD36 ANKRD36C APOL2 ARAP2 ARFGEF3 ARHGAP21 ARHGAP22 ATP2B4 ATP8B1 BEND7 BLTP1 CCDC136 CCDC88A CCL28 CD4 CEP170 CGB2 CHM CILK1 CLDN20 COL4A3 COL4A4 CREBRF CSAG2 CXCL5 DCN DENND3 DOCK7 DOK2 ELK4 ETS1 EXOC3L2 FAM169A FHIP1A GBE1 GK5 GLIS3 GRM4 GUCY1A2 HAAO HEATR5B HERC3 HERC4 HPS4 IGFLR1 IL17REL INO80D IQGAP1 IRF4 ITPR1 JAKMIP2 KIAA1217 KIF16B KLF7 KRT17 LIMCH1 LOC102724560 LOC128966744 LOX LYST MAF MAGED4 MAP3K8 MBD3L2B MDGA2 ME1 MRTFB MSANTD3 MTMR8 MTUS1 MYO9A MYOF NFAT5 NFATC2 NGLY1 NHSL2 NUP210L NXF2 OGA OR51M1 OSMR PARP14 PDE5A PDE6B PDK1 PKD1L2 PLCE1 PLCH1 PLEKHM3 PM20D2 POFUT4 POLK POMK POTEE POTEF POTEH POU5F2 PPP1R3B PPP1R3C RETREG1 REV3L RIPPLY2 RNF213 RORA ROS1 SANBR SEC24B SHISAL1 SHOC1 SLC2A3 SLITRK5 SMC1B SMN1 SOS1 SP100 SP110 SSH1 SSU72L2 STEAP3 TENM1 TMEM106A TMEM176A TRIO UBASH3A USP34 WDR72 ZBTB20 ZC3HAV1L ZEB1 ZNF114 ZNF460 ZNF662 ZNF892 ZSCAN31 ZYG11B

Column: mmc2.xlsx-VC_5vsCTL_deg_up-gene_name
Genes (135): ACSBG1 ADAMTS17 ANKRD36 ANKRD36C APOL2 ARAP2 ARFGEF3 ARHGAP21 ARHGAP22 ATP2B4 ATP8B1 BEND7 BLTP1 CCDC136 CCDC88A CCL28 CD4 CEP170 CGB2 CHM CILK1 CLDN20 COL4A3 COL4A4 CREBRF CSAG2 CXCL5 DCN DENND3 DOCK7 DOK2 ELK4 ETS1 EXOC3L2 FAM169A FHIP1A GBE1 GK5 GLIS3 GRM4 GUCY1A2 HAAO HEATR5B HERC3 HERC4 HPS4 IGFLR1 IL17REL INO80D IQGAP1 IRF4 ITPR1 JAKMIP2 KIAA1217 KIF16B KLF7 KRT17 LIMCH1 LOX LYST MAF MAGED4 MAP3K8 MBD3L2B MDGA2 ME1 MRTFB MSANTD3 MSANTD3-TMEFF1 MTMR8 MTUS1 MYO9A MYOF NFAT5 NFATC2 NGLY1 NHSL2 NUP210L NXF2 OGA OR51M1 OSMR PARP14 PDE5A PDE6B PDK1 PKD1L2 PLCE1 PLCH1 PLEKHM3 PM20D2 POFUT4 POLK POMK POTEE POTEF POTEH POU5F2 PPP1R3B PPP1R3C RETREG1 REV3L RIPPLY2 RNF213 RORA ROS1 SANBR SEC24B SHISAL1 SHOC1 SLC2A3 SLITRK5 SMC1B SMN1 SOS1 SP100 SP110 SSH1 SSU72L2 STEAP3 TENM1 TMEM106A TMEM176A TRIO UBASH3A USP34 WDR72 ZBTB20 ZC3HAV1L ZEB1 ZNF114 ZNF460 ZNF662 ZSCAN31 ZYG11B

Column: mmc2.xlsx-VC5vsCTL_glycolysis_genes-gene_id; mmc2.xlsx-VC5vsCTL_glycolysis_genes-gene_name
Genes (21): ALDOA ALDOC AURKA CDK1 CENPA DEPDC1 ENO2 GPI HK1 HK2 HMMR KIF20A LDHA PFKFB4 PFKP PGAM1 PGK1 PGM1 PKM STMN1 TPI1

Column: mmc2.xlsx-VC5vsCTL_mitochondrial_genes-gene_id
Genes (13): ATP5F1D ATP5F1E ATP5MC3 ATP6V0B RPL13 RPL18A RPL27 RPL35A RPL37 RPL37A RPL39 RPL41 RPS21

Column: mmc2.xlsx-VC5vsCTL_mitochondrial_genes-gene_name
Genes (20): ATP5F1D ATP5F1E ATP5MC3 ATP6V0B MT-ATP6 MT-ATP8 MT-CO1 MT-CO2 MT-CO3 MT-ND3 MT-ND6 RPL13 RPL18A RPL27 RPL35A RPL37 RPL37A RPL39 RPL41 RPS21
